Paper: PMC7247129
Source: Rummagene, which extracts columns of genes from supplementary tables. Genes are given as human symbols even where the study used another organism, and not in the table's order.

Column: 12935_2020_1275_MOESM2_ESM.docx-0-Additional_file_2_Sequences_of_PCR_primers_for_target_gene_detection
Caption: in sodium dodecyl sulfate lysis buffer and the DNA was shredded to fragments of **2**  Additional file 2: Table S2. Sequences of PCR primers for target gene detection
Genes (6): LDHA, PFKL, PGK1, PKM, SALL4, SLC2A1
